Source: Rummagene, which extracts columns of genes from supplementary tables. Genes are given as human symbols even where the study used another organism, and not in the table's order.

Genes (671): LHX1 GPR52 SMR3A FOXN4 S100A14 CYP3A5 ADGRD2 PTGS1 TERT GSTM1 ETV1 CCNI2 UNC5B GPR15LG TRIM61 FOXB1 CER1 TWIST1 DEFB127 BARX1 CRISP1 AKAP19 POU4F1 ZP1 ALB FAM163B KRT13 OR51S1 DEFA5 MAGEA12 UNC5A OVCH2 SMIM23 UCN ABCC12 OLFM4 PBOV1 HABP2 FOXB2 LIPF SLC26A3 SLC34A2 FABP5 MEI4 REG3G CDHR4 ATP6V0A4 SH2D1B MRO AHSG SLC46A2 OR5B2 SERPINA11 INSM2 CPNE6 H2AC18 LYPD8 HRG ONECUT2 MMP26 DCAF12L1 CENPVL3 EPHB1 ADCY8 PNLIP MT4 TDRD1 ARL14 AFP ETV4 GSTP1 DCC DMRT2 RHCG PRB4 PRAME AKR1C4 SLPI ATP13A4 CLEC18B NKX2-3 C6orf15 SLC24A2 PLCZ1 ZBBX FMR1NB SHISA8 CLDN2 ZNF560 TNMD SNAP25 CDH16 CIBAR2 LRCOL1 CLCA2 MAGEA1 TRPM3 MGAM SCGB3A1 KIRREL3 CRTAC1 GLP1R ACTC1 GNG13 OR7C1 UPK1B SMIM21 ARC LPL LRRTM3 PRB1 SLITRK3 EMX1 RAX SPZ1 SLC2A9 UTS2B APOH SLC28A3 LMO3 PAX2 CST1 KRT72 LRRC3B COMP S100A7A ARHGDIG TGM5 ROS1 SLC22A31 MAGEA8 FEZF2 C20orf202 ARSF HOXC6 PDE1C NAA11 TM4SF20 SCN11A IRS4 HOXB9 EDDM3A ZIC5 UGT1A10 HPN PRDM16 ADTRP LCN8 GLRA3 SLC18A3 HOXB5 CA14 LCN9 WIF1 LINGO2 HSD17B13 PTPRR HOXB7 RASL10B KCNJ5 HCAR2 FOXI1 CLCA1 ACE2 PTGES FAM167A HMX1 VIL1 SLC9A4 SCRT2 LCN1 CAPN6 EFNA2 KRT73 TRIM31 CGA IFNK ITLN1 KRT16 SPINK13 FOXQ1 DCAF4L2 PATE3 SNTN GCNT4 CBLN4 CST2 SIM2 KCNS1 SMR3B WDR38 AOX1 OR51T1 SERPINA6 CYP2C9 SACK1C SLC17A4 AMH CLPSL2 KCP TMEM132C GATA3 MUC21 IL36RN SYT8 UCN3 SP6 HOXB6 EPHA8 A1CF PPP3R2 ATP8A2 FGG FOXD1 SOX3 TLCD3B MGAT4C STAC2 AQP2 PROC CDC20B ADAMTS18 OR52I1 SCN1A SFTPC ZMYND10 DMBT1 ASTL CHIA SLC6A2 LIN28B TAS2R38 ADGRG4 PENK MS4A15 GBX2 ERG APOBEC3C CALML5 NUTM2F WFDC8 INSL6 DLX1 FLG2 PANX3 C2CD4C C1QTNF9B DEFB126 DSG4 FUT6 SPMIP5 ADRA1A SCGB2A2 UGT1A3 SLCO4C1 JPH4 EPPIN HSPA6 PIP CXCR2 LGR6 KCNH5 DLL3 PATE1 CFAP107 MC4R REN LIPG SHD PNMT HTR1E PLAAT1 IBSP DNAAF6 PATE2 DEFB134 MFSD2A MAGEA6 ADRB3 NKX2-5 GSTA3 CACNA1D CERS1 KBTBD13 KLB PLAAT5 ROPN1L SFRP5 EPGN NR2E1 FOXL2 KNG1 ZIC3 DEFB125 TRH GRPR PDK4 CYP19A1 FADS6 OPCML BARHL2 KRT222 TMEM252 BTN1A1 KCNJ13 NKAIN1 LHX3 TBX10 HOXC4 TMEM114 TPTE HOXB4 OR51F2 TUBB4A CRNN CLPSL1 OR2T10 LYVE1 WFDC6 HS3ST5 CRYGD CHP2 SPINK1 LMX1B ADAM2 RASAL1 MUC15 TBX4 PRSS56 FGF3 APOA2 TMPRSS11B RHEX KRT24 FAM110C CAMP KRTAP5-1 DNAH5 OR2T4 ISG15 KCNF1 SLC22A10 KLK14 FGA GNAO1 ANKRD30A SULT2A1 SLC13A2 HOXB8 TMEM171 APCS EPHA10 SPRR3 MATN4 SMIM28 ACSL6 INS OR1N2 GJA3 CELA3B F2RL2 CD5L EDDM3B TGM4 GPD1 MSLN LVRN PIK3C2G FUT3 LCN15 KCNJ1 NKX6-1 BAIAP2L2 KRT4 CDO1 PAX8 POTEB3 SP9 PON3 NETO1 SLC6A18 CRX FAM163A POTEC DIO1 ANKRD30B UGT2B4 ARMC3 SSTR1 HCAR3 OOSP2 TSBP1 ZNF716 CCDC198 DUOXA1 PLA2G3 GLYATL1B LGALS16 DPP6 CSAG1 CCDC27 KLK15 SBSPON TNN CCDC83 NDRG4 AK5 ATP2B3 KLHL4 FOXI2 KCNK10 TTR SLIT1 GDPD2 PHGR1 PATE4 CHRM2 GAPDHS REG3A PTGS2 IGFBP1 ABCG2 EPCIP ATP6V0D2 ADAM29 DEFB129 ATP6V1G3 MYH6 WFDC13 DYTN HAO1 ANO1 TH KRT75 NLRP13 CFAP65 CHAT WNT9B SLC45A2 OBP2B TEDDM1 MAGEA3 APOBEC4 TSPAN19 HOXC13 TMEM213 CLDN19 PAQR8 CA6 GMNC SIAH3 FEZF1 CA2 BARHL1 SLC16A12 SLCO6A1 GUCA2A MCF2 TG UGT3A1 MAGEA4 HNF1A SCARA5 DEFA6 IQCM PCP4L1 COL2A1 PRSS48 SEMG2 SUCNR1 CRYBA4 SPON2 KCNJ16 CCDC78 C11orf87 CYP4F22 KRT20 CPN1 AMACR DUOXA2 C8B ULBP1 WFDC2 APOF PDIA2 KLHL14 MUC6 PNMA5 TFF3 COLEC10 PALM3 GPR149 AKR1B1 SLC18A2 MATK KRTAP13-2 MYH13 GC OR52E8 GAS2L2 MAGEA11 FAM216B DUOX2 SLC6A19 ATP10B SRARP TGM3 OR51A7 RAD21L1 CES5A C19orf81 TRPC5 NKX6-3 TRIM9 NWD2 NOX4 COL10A1 BRSK2 KCNA4 AQP5 KCNG3 SLC39A2 SLC31A2 SCGB1D4 SPINT3 IVL SERPINB5 OTX1 IL33R ELSPBP1 CARD18 KY OTOP1 GRXCR1 FRMD3 PLA2G4A MOV10L1 KISS1R CST4 CDH8 DLX2 CT45A10 SCGB1A1 POU3F3 OR2B6 DEFB132 ATP4B CHIT1 NLRP12 INSYN2B ZIC2 WFDC9 PADI3 CLC GLIS3 PYY ATP1A4 FGL1 NXPH1 FOXG1 DEFB131A C2orf72 GRIN3A PCDHA1 B3GNT6 HOXD4 CYP4F8 TNFSF11 EVA1A FOLR1 CLU NEFM TMEM207 QPRT NETO2 EMX2 TEX19 PRSS1 TMEM212 PAX1 SYT10 TMEM196 OR51E2 IGSF1 MIOX CYSLTR2 THRSP VAX1 G0S2 DNAH8 SIM1 DMBX1 KCNJ15 H4C5 AMBN SULT1C3 TMEM238L IL38 COX7B2 IAPP KRT27 APOC1 CLCA4 BMP5 MUCL1 FGF4 SERPINA5 SPINK2 CCER2 NPFFR2 CYP4B1 SFTPA2 VWA5B2 HOXC12 DRGX GJB4 PLPPR5 NOTUM MAT1A TMPRSS11A ASPA ANGPT1 FBP2 DUSP2 HELT UGT1A1 SACK1A CAPSL GPX2 AKAP14 MAGEC1 PRDM9 APOC3 DUOX1 ACSM1 VGF ANKRD66 DCHS2 CPB2 ANGPTL3 SEMG1 RPE65 CTAG2 TUBA4B FNDC10 LY6D HTN3 IL19 CAMKV PAEP TRIM49 RPRML PAQR6 TFAP2B IL20 FGB ANXA13 UGT2B7 GSTM3 HBQ1 TM4SF5 TAC3 CIDEC HJURP VPREB1 SACK1B PDE6H STAC TRPM5 CACNA1I EVX2
Column: medscimonit-24-4213.nxml--Gene
Caption: Differentially expressed mRNAs in prostate cancerSERPINA5MFSD2AACSL6MCF2EMX2HOXB8CLDN2AKR1B1SPINK2CYP19A1KLHL14SPINK13PATE2TMEM114NDRG4WNT9BCRTAC1RASL10BPIPANXA13PATE4CYSLTR2PAEPAQP2CA2CRISP1MGAMHOXB6SLC2A9SPINT3KCPANO1C3orf36ATP13A4SLC13A2KCNJ5PNMTSTAC2ABCG2FAM83ASLC16A12SEMG2C1orf186PAQR8UGT2B7MROSLCO4C1ACE2FUT3PTGESHS3ST5KIRREL3SEMG1DEFB129PAX2PIK3C2GSLC46A2SNAP25LPLPLA2G4AHOXB9POU3F3SLC28A3GSTM3FRMD3EVA1APRDM16FBP2GCNT4CLUEDDM3AKCNJ16KCNJ15PATE1KRT24SULT2A1NPFFR2GNAO1DEFB131APDK4UNC5BCAMPSLC31A2PON3ADCY8TMEM238LEDDM3BLHX1TMEM171ELSPBP1QPRTFAM167ARASAL1G0S2SLC26A3GLIS3ADTRPPATE3PAX8PALM3SLPISCGB1D4CA14GRXCR1PTGS2DEFB125SP6LIPGHOXB7AOX1SIM1TRIM9MUCL1TEDDM1GDPD2CYP4F8HSPA6PTGS1HOXB5ARCC2orf88APOBEC3CTFAP2BPADI3CES5AATP1A4CCDC27WFDC9DCAF12L1SBSPONDUSP2EPHA10GSTP1LMO3CXCR2LYVE1VWA5B2ANGPT1MUC6WFDC8DEFB127LCN15AL163195.3DEFB132TNMDTMEM132CHRASLS5SLC9A4SCN11ADUOX1MUC15TRPM5SLC39A2TRPM3ATP10BTRIM61HPNKLHL4GATA3GPD1LCN9FAM110CADGRD2MAT1AC20orf202HCAR2ASPAKCNJ1STACGPX2DCHS2C10orf99PCP4L1DMRT2CLDN19IVLSLC34A2SLC18A2NKX2-3PLCZ1SH2D1BCCNI2OVCH2FOXQ1KCNS1REG3GC21orf62LCN1EPHB1KYSLC6A2KCNH5SIM2SIAH3TMEM213HOXB4WFDC2SYT8RAD21L1JPH4CLCA2GSTM1LY6DLRCOL1KRT222CST4NEFMDUOX2OPCMLDUOXA2PDE1CMSLNATP6V1G3PRSS1FOXI2DCCDUOXA1EMX1LVRNCYP4B1TRHHCAR3ITLN1SYT10ADRA1ACDH8TMEM252AQP5PYYHOXD4ASTLFOLR1MGAT4CLRRC3BKCNF1CRNNIL1RL1IGSF1CDO1UCNAMACRGLRA4CAPN6KCNJ13ROS1MEI4SLC45A2CYP4F22CLPSL1EVX2KRT16FAM83CCHIACFAP65IL20HSD17B13ATP6V0D2FNDC10CLPSL2LGR6S100A14SFRP5NETO2LMX1BGJB4SLITRK3CDH16ACTC1IL19LINGO2TGM5FAM83BDNAH5CYP3A5KRT13LINC00694SCARA5PLA2G3SLIT1ADAMTS18ATP4BMATN4C2orf72CBLN4HRASLSPENKCCDC198BTN1A1TGSMR3BC2CD4CATP6V0A4C1orf61SERPINB5OR7C1KBTBD13THMATKARHGAP19-SLIT1PAQR6CIDECFADS6DPP6WIF1CPB2APOC1NLRP12CPNE6HOXC6HOXC4ARSFCERS1TRIM31ATP2B3ANKRD66MMP26KCNA4MUC21CLEC18BTMEM196CCDC78EPGNDEFB134GAS2L2CHP2FAM163ATNFSF11KRT27SCGB1A1COLEC10APOFPDIA2ADRB3FLG2SHISA8TMPRSS11ARPE65HJURPCCDC83ACSM1CLCA4C10orf82KCNK10TERTEPPINDMBT1ONECUT2SFTPCTWIST1FAM196BPHGR1MOV10L1TBX4AMHZIC2RENARL14GPR149CACNA1DNOX4SCGB3A1FOXN4DLX1ARHGDIGF2RL2LCN8OTX1KRT4ALBTSPAN19GNG13DSG4EFNA2CCER2FAM163BWFDC13ULBP1OR51E2TGM3MIOXVGFOR51S1KISS1RHTR1EGLYATL1BKLK15THRSPANGPTL3TDRD1TNNFOXD1DEFB126MYH6OR51H1SPON2ZMYND10ZP1KRTAP5-1SLC22A10NUTM2FC11orf87SMIM28AC233992.2TRPC5ADGRG4DLX2AC013470.212-SepCHRM2PLPPR5KLBKRT20SRARPBAIAP2L2HIST1H4EBRSK2AK5EPHA8HBQ1DLL3ATP8A2UGT3A1NKX6-1FOXB2OR2B6ZIC5B3GNT6FGL1TFF3CST2FOXL2TBX10RHCGNLRP13ISG15FEZF1UPK1BFABP5NR2E1SPINK1FUT6HOXC12OLFM4ANKRD30ASPZ1HOXC13CLCRPRMLOR51T1FOXI1NKAIN1DNAH8WFDC6COL10A1COMPSPRR3ERGSSTR1UGT2B4IL36RNC19orf81VAX1LRRTM3FAM57BGRIN3ATUBB4AADAM29BMP5COL2A1KRT72BARX1ROPN1LARMC3PROCKCNG3PCDHA1UNC5ASUCNR1SMIM21ETV4SERPINA11GBX2CDC20BGJA3C1QTNF9BSMIM23CRYGDGRPRSLC22A31ZNF560PTPRRSFTPA2HAO1CHIT1DMBX1UTS2BPNMA5TTRCER1GMNCTGM4KRT73SLC24A2ANKRD30BFEZF2NKX6-3OR52I1CAMKVNOTUMSFTA3POU4F1IL1F10PBOV1DIO1NETO1PPP3R2HNF1AOR51A7GSTA3AC011604.2SMR3APANX3POTEB3APOA2HMX1KLK14TEX19FOXB1OR2T4DEFA6HIST2H2AA3CPN1SHDSLC17A4AFPA1CFCENPVL3DEFA5ADAM2OR51F2VIL1GCGLP1RHABP2AMBNHELTETV1CGASCGB [...]

Paper: PMC6042310
